Paper: PMC8729156
Source: Rummagene, which extracts columns of genes from supplementary tables. Genes are given as human symbols even where the study used another organism, and not in the table's order.

Column: 12859_2021_Article_4523.nxml--Gene
Caption: Table **5**  Top DR-related gene candidates{GO terms, BRF}GOT2GOT1TSC1CTHGCLMIRS2SESN2
Genes (7): SESN2 GOT2 IRS2 TSC1 GCLM GOT1 CTH
